Paper: PMC8699155
Gene lists read by software from the paper's tables and supplementary files (Rummagene). Names were converted to human gene symbols, whatever the organism studied; row order is not kept.

Column: cells-10-03371.nxml--Unnamed_0
Caption: IGF1 on the kidney come from genetically engineered animal models (see Table 1 and **Table 2**)  Effects on general and kidney phenotypes by gain of function in GH-IGF pathway. There are no data about transgenic models for GHR/GHBP, IGF1R, SOCS, and IGFBP5 and -6GHIGF1IGFBP1IGFBP2IGFBP3IGFBP4IGF2
Genes (6): IGF2, IGFBP4, IGF1, IGFBP3, IGFBP1, IGFBP2
